Paper: PMC5309209
Gene lists read by software from the paper's tables and supplementary files (Rummagene). Names were converted to human gene symbols, whatever the organism studied; row order is not kept.

Column: v1.xml-Table_2-Genesymbol
Genes (9): SERPING1, EGF, THBS2, ACTN1, PDLIM1, CLU, TIMP1, PSMB9, A2M
